Paper: PMC11874052
Gene lists read by software from the paper's tables and supplementary files (Rummagene). Names were converted to human gene symbols, whatever the organism studied; row order is not kept.

Column: 12672_2025_1971_MOESM1_ESM.docx-0-Table_S1_Aging-related_genes_1
Genes (306): BMI1 ERCC1 HIC1 GH1 MAX PPP1CA BLM CDKN1A IL7R CREBBP FGFR1 TFDP1 INSR TOP1 MIF PML IKBKB GSTP1 CLOCK GDF11 NFKB1 CHEK2 LEPR PRKCA HDAC3 UCP2 PMCH KCNA3 ESR1 PEX5 HOXC4 BRCA2 H2AX FOXM1 TP73 IGF1 SHC1 AR DGAT1 PTPN1 MT1E TAF1 LEP STAT3 STAT5B SSTR3 INS PIK3CB BAK1 SNCG RICTOR NCOR2 UBB IGFBP3 CEBPB SOCS2 POU1F1 FGF21 FLT1 ARHGAP1 NRG1 CCNA2 ATR PIK3R1 CLU MAPK3 TOP2B EEF1E1 TRPV1 IGF1R PROP1 PTGS2 HELLS CSNK1E TOP2A RAD51 SQSTM1 POLA1 PRKCD STUB1 PPARG SOD1 ERCC8 NCOR1 PTEN EEF2 YWHAZ A2M MYC DDIT3 LRP2 C1QA HMGB1 XRCC5 RAD52 CDC42 HBP1 MXD1 SIN3A POLB EGFR HRAS IFNB1 PCNA NOG TBP FOXO3 JUND FOXO1 FEN1 SUN1 GHR SIRT3 TP53 GSK3A HSPA1A CAT SP1 CDK7 LMNA NFKB2 APP APEX1 APOE CCN2 CTNNB1 RELA RET MXI1 PRKDC HSP90AA1 CREB1 HIF1A BUB3 IGF2 IL2RG RB1 CEBPA ELN TNF MAPK9 BUB1B FOXO4 ATF2 AKT1 GPX4 ERCC4 IL2 COQ7 CNR1 GCLC PARP1 EIF5A2 HDAC1 ATP5PO SPRTN JUN SDHC GSTA4 ABL1 BCL2 MDM2 PCK1 CISD2 GRN ADCY5 POLG PYCR1 ERBB2 EPOR WRN CDKN2B GHRHR MTOR TCF3 MT-CO1 HDAC2 NBN APTX GPX1 GTF2H2 GRB2 XRCC6 EPS8 IRS2 TERF1 HOXB7 ERCC3 MAP3K5 FAS SIRT6 BDNF TP63 SIRT1 RPA1 TPP2 SLC13A1 ATM TGFB1 GSK3B PTPN11 DBN1 GSS BRCA1 HSF1 DLL3 STK11 EGF MSRA CETP IRS1 VEGFA EEF1A1 SOD2 PIK3CA SERPINE1 HESX1 EGR1 MLH1 CTF1 IGFBP2 PDGFB NUDT1 NR3C1 ERCC5 IL7 PPARGC1A E2F1 PTK2B APOC3 JAK2 CDKN2A SIRT7 RECQL4 RGN PSEN1 MAPK8 BAX CACNA1A FOS PDGFRB PLCG2 LMNB1 TOP3B PIN1 UCP3 PON1 PPM1D NFKBIA GSR TRAP1 HSPA9 MAPK14 MAPT HTT HSPD1 RAE1 NGF TP53BP1 UCP1 EFEMP1 HMGB2 EP300 KL GCLM HTRA2 IL6 CDK1 UCHL1 BSCL2 NFE2L1 AGPAT2 TXN TERT UBE2I EMD POLD1 AIFM1 PDGFRA HSPA1B HSPA8 NGFR BMAL1 ZMPSTE24 PAPPA ERCC6 PRDX1 TERF2 GHRH STAT5A AGTR1 PLAU PDPK1 ERCC2 VCP S100B NFE2L2 FGF23 PCMT1 SST PTK2 XPA SUMO1 MED1 PPARA TFAP2A
